Source: Rummagene, which extracts columns of genes from supplementary tables. Genes are given as human symbols even where the study used another organism, and not in the table's order.

Genes (44): ACAN, ADAM17, ANKH, ARID2, ATG7, BCL2, BMP2, CDKN1B, CTNNB1, ERRFI1, FOXO1, FOXO3, FRS2, GAS1, GDF5, GSK3B, HDAC4, HMGB1, IGFBP5, IL6, LRP1, MAP3K9, MMP1, MMP13, MMP14, MMP16, MMP9, P2RX7, PDCD4, PTEN, RREB1, RUNX2, SAA1, SIRT1, SMAD1, SMAD3, SOX4, SOX9, TCF7L2, TIMP3, TLR4, TP53INP1, TRAF6, TRPS1
Column: OS-14-1271-s001.docx-0-Targets_Signal_pathway
Caption: a variety of molecular mechanisms and biological effects of ncRNAs in regulating IDD (Table **S1**)  Table S1 Recent 5‐year research progress related to ncRNA and IDD  Click here for additional data file

Paper: PMC9251272
